Source: Rummagene, which extracts columns of genes from supplementary tables. Genes are given as human symbols even where the study used another organism, and not in the table's order.

Genes (24): CENPE PLK1 AURKA ZNF367 RIDA CDC6 PIF1 BIRC5 CCNB1 FOXM1 LRRC56 IFIT2 CDC25B RAD21 H2AX DNAJB1 TOP2A H4C15 CDC20 PCBP1 SH3GL2 DHFR2 PKMYT1 MAPK13
Column: gkr1077.nxml--Homo_sapiens
Caption: cycle genes that are periodic in both S. pombe as well as H. sapiens (**Table 2**)  Saccharomyces pombe genes arranged in the core set FH according to the relative order of H. sapiens orthologsGeneIFIT2LRRC56ZNF367CDC6PKMYT1HIST2H4BDHFRL1SH3GL2H2AFXHRSP12PCBP1TOP2APIF1FOXM1Hsp40CDC25BAURKAKIF10CCNB1PLK1MAPK13CDC20API4RAD21

Paper: PMC3326295
